Source: Rummagene, which extracts columns of genes from supplementary tables. Genes are given as human symbols even where the study used another organism, and not in the table's order.

Genes (1022): A4GALT, ABCA6, ABCA7, ABCA8, ABCA9, ABCF2-H2BK1, ABHD14A-ACY1, ABHD2, ABLIM1, ACER2, ACKR3, ACTG2, ADAM33, ADAMTS15, ADAMTS16, ADAMTS9, ADAMTSL2, ADAMTSL4, ADAT3, ADGRF4, ADGRG6, ADIRF, ADM2, ADORA1, ADRA1D, ADRA2A, AFF3, AHNAK2, AJAP1, AKAP5, AKR1B10, AKR1C1, AKR1C3, ALDH3A1, ALX1, AMIGO2, AMOT, AMPH, ANGPT4, ANGPTL1, ANK3, ANKFN1, ANKRD24, ANKRD33B, ANKRD35, ANKRD37, ANKRD45, ANKS1B, ANLN, ANOS1, ANXA10, ANXA3, ANXA8, AP1S3, APBA1, APBA2, APCDD1, APOBEC3B, APOL1, APOL3, APOL6, AQP1, ARAP2, ARHGAP11A, ARHGAP20, ARHGAP26, ARHGEF2, ARHGEF37, ARMCX5-GPRASP2, ARRDC4, ASF1B, ASPM, ASRGL1, ATAD2, ATAD5, ATP2B3, ATP6V1C2, AUNIP, AURKA, AURKB, B3GALT2, B3GAT2, B3GNT5, B4GALT6, BAALC, BACH2, BANK1, BARD1, BARX1, BCL2, BEND5, BFSP1, BHMT, BIRC3, BIRC5, BLM, BMP3, BMPER, BMPR1B, BORA, BRCA1, BRINP1, BRIP1, BST1, BST2, BUB1, BUB1B, C18orf54, C1QTNF2, C1R, C1S, C1orf115, C3, C3orf70, C3orf80, C4B, C8orf44-SGK3, CA11, CABP1, CACNA2D1, CACNA2D3, CACNB4, CACNG6, CACNG7, CACNG8, CADM3, CALB2, CALCRL, CAMK2N1, CAPN3, CARMIL2, CASP1, CAVIN2, CBX2, CCDC122, CCDC15, CCDC68, CCDC81, CCDC88B, CCL5, CCN2, CCNA2, CCNB1, CCNB2, CCND2, CCNE2, CCNF, CCNJL, CD14, CD226, CD36, CD40, CD55, CD80, CDC20, CDC25A, CDC25C, CDC42EP2, CDC45, CDC6, CDC7, CDCA2, CDCA3, CDCA5, CDCA7, CDCA7L, CDCA8, CDH1, CDH13, CDK1, CDKN3, CDT1, CENPA, CENPE, CENPF, CENPI, CENPK, CENPM, CENPU, CENPW, CEP128, CEP55, CFAP418, CFAP46, CFAP70, CFB, CFD, CFH, CGB8, CH25H, CHAC1, CHAF1A, CHAF1B, CHD7, CHI3L1, CHL1, CHN2, CHRM2, CHST1, CHST6, CHTF18, CIMAP1D, CIP2A, CIT, CITED4, CKAP2L, CKS2, CLEC2B, CLEC3B, CLSPN, CMKLR1, CNIH3, CNNM1, COL10A1, COL11A1, COL14A1, COL25A1, COL4A3, COL4A4, COL4A5, COL4A6, COL5A3, CORO1A, COXFA4L2, CPE, CPN2, CPXM2, CPZ, CRISPLD2, CRYBG1, CSF1R, CSGALNACT1, CSMD2, CST1, CSTA, CTHRC1, CTSC, CTSS, CTSV, CTTNBP2, CXCL8, CYBA, CYGB, CYP1A1, CYP1B1, CYP26B1, CYS1, CYTIP, DAPK2, DAW1, DBF4, DDIAS, DDIT4, DDX11, DDX39A, DDX60, DEMA1, DENND2D, DEPDC1, DEPDC1B, DEPTOR, DHFR, DHRS3, DHRS9, DHX58, DIO2, DISC1, DKK2, DLGAP3, DLGAP5, DLX4, DLX5, DLX6, DMC1, DMD, DMGDH, DNAJC12, DNAJC9, DNMT3B, DOCK10, DOCK11, DOCK2, DPP4, DRC11, DTL, DYSF, E2F1, E2F2, E2F8, ECM1, ECM2, EEPD1, EFS, EGR2, EGR3, ELFN1, ELN, EME1, EMX2, ENOX1, ENPEP, ENPP1, EPB41L3, EPGN, EPHA5, EPHB2, ERBB3, ERCC6, ERCC6L, EREG, ERICH2, ERICH5, ERICH6, ESCO2, ESPL1, ETNK2, ETV4, EXO1, EXPH5, EYA4, EZH2, F2R, F2RL1, F3, FABP5, FAM111B, FAM167A, FAM167B, FAM180A, FAM20A, FAM43A, FAM89A, FANCA, FANCD2, FANCI, FBLN2, FBXO16, FBXO43, FCGRT, FCMR, FEN1, FERMT3, FGF2, FGF5, FGFR2, FGL2, FIRRM, FKBP5, FLG, FMN1, FOXE1, FOXM1, FOXQ1, FOXS1, FRMD4B, FRMD5, FRMPD4, FRY, FZD3, FZD4, FZD5, GABBR2, GABRB3, GAL3ST4, GALNT12, GALNT16, GALNT18, GAS2L3, GATA6, GCKR, GDPD5, GET1-SH3BGR, GFOD1, GINS1, GINS2, GINS3, GINS4, GLIS2, GMNC, GMNN, GNG2, GNG3, GP1BB, GPAM, GPAT2, GPR132, GPR137C, GPR17, GPRC5A, GPRC5B, GPRC5C, GPRC5D, GPRIN1, GREB1L, GRPR, GSG1, GTSE1, GUCY1B1, GULP1, H2AX, HAS2, HAS3, HASPIN, HBEGF, HECW2, HEG1, HELLS, HERC5, HERC6, HES1, HIP1, HJURP, HLA-B, HLA-C, HMGA2, HMMR, HMOX1, HR, HROB, HS3ST3A1, HYI, HYLS1, IBSP, IFI27, IFI6, IFIH1, IFIT1, IFIT2, IFIT3, IFNE, IGF2, IGFBP5, IGFBP6, IGSF10, IL13RA2, IL17RD, IL1B, IL1RAP, IL20RB, IL26, IL32, INHBE, INKA2, INMT, INSIG1, IQGAP3, IRS1, IRX2, IRX3, ISG15, ISG20, ISLR2, ISM1, ITGA10, ITGB3, JADE1, JAG1, JAM2, JCAD, JDP2, JPH2, KALRN, KBTBD11, KCNA7, KCND3, KCNE4, KCNJ15, KCNJ2, KCNS2, KCNT2, KCTD16, KIF11, KIF14, KIF15, KIF18A, KIF18B, KIF20A, KIF20B, KIF23, KIF2C, KIF4A, KIFC1, KISS1, KLF11, KLF4, KLF9, KLHDC7B, KLHL13, KLHL4, KNL1, KRT13, KRT14, KRT16, KRT18, KRT19, KRT31, KRT33B, KRT38, KRT81, KRTAP1-1, KSR1, LACC1, LAMA1, LAMC2, LAPTM5, LCNL1, LCTL, LDAF1, LDB3, LFNG, LGALS9, LHX9, LIG1, LIMS2, LIPC, LMNB1, LMO2, LOC112694756, LRRC3, LRRC4, LRRC49, LRRC61, LRRC8B, LRRN1, LRRN4CL, LSP1, LTF, LURAP1L, LY6K, LYPD6, LYRM9, LZTS1, MAD2L1, MAFB, MAGED4B, MAP3K8, MAP3K9, MARCHF3, MARK1, MASP1, MATN2, MBP, MCAM, MCM10, MCM2, MCM3, MCM4, MCM5, MCM8, MCTP1, MDFI, ME3, MECOM, MEDAG, MEGF10, MELK, MELTF, MFSD2A, MGARP, MGAT5B, MKI67, MKNK2, MKX, MLC1, MLPH, MME, MMP1, MND1, MOCOS, MOV10L1, MOXD1, MSC, MSLN, MSR1, MT1E, MT1G, MT1M, MT1X, MT2A, MTFR2, MX1, MX2, MXD3, MXRA5, MYBL2, MYBPH, MYH15, MYH3, MYO18B, MYO1D, MYOCD, MYPN, MYRF, NALF1, NAP1L3, NAV2, NCALD, NCAM1, NCAPG, NCAPG2, NCAPH, NCKAP5, NCOA7, NDC80, NDN, NEIL3, NEK2, NEMP1, NETO1, NETO2, NEURL1B, NFIB, NGEF, NIBAN1, NIPSNAP3B, NKD1, NLRP2, NME5, NOG, NPAS1, NPAS4, NPR1, NPTX1, NPY4R, NRG1, NRG2, NRGN, NRK, NRXN3, NTN4, NTNG1, NUF2, NUSAP1, NXPH4, OAS1, OAS2, OASL, ODAPH, OIP5, OLFML2A, ORC1, ORC6, OSCAR, OSR2, OSTN, OXCT2, OXTR, P2RX6, P2RX7, P2RY11, PAFAH1B3, PAK3, PALM, PAPLN, PAPPA2, PAQR4, PARP12, PARP9, PASK, PAX6, PBK, PBX1, PCBP3, PCDH10, PCDH19, PCDHA4, PCDHB14, PCDHGA5, PCDHGB1, PCK2, PCLAF, PCSK9, PDE10A, PDE1A, PDE1C, PDE5A, PDE7B, PDPN, PDSS1, PECAM1, PEG10, PENK, PGF, PGM5, PHYHIP, PI16, PIEZO2, PIK3C2B, PIMREG, PIR, PKMYT1, PKNOX2, PKP2, PLA2G5, PLAAT4, PLBD1, PLCL1, PLD1, PLK1, PLK4, PLSCR4, PLXNA4, PNMA2, POC1A, PODN, POLA2, POLE2, POLQ, PPARGC1A, PPARGC1B, PPFIA2, PPL, PPP1R14A, PPP1R14C, PPP1R3C, PPP2R2C, PRC1, PRELP, PRIM1, PRKAR2B, PRKG2, PROB1, PROSER2, PRR11, PRR15, PRSS23, PRSS3, PSD3, PSMC3IP, PTGDS, PTGER2, PTGFRN, PTGIR, PTGIS, PTGS1, PTK2B, PTPRD, PTPRH, PTPRN, PTTG1, PTX3, RAB27B, RAB39B, RACGAP1, RAD51, RAD51AP1, RAD54L, RARB, RARRES1, RASA4, RASEF, RASIP1, RASL11B, RBL1, RBPMS2, RCAN2, RDH10, REEP1, RENBP, RFC3, RFX8, RGCC, RGL3, RGS11, RGS17, RGS7BP, RHOJ, RHOU, RHPN2, RIBC2, RIGI, RIPK4, RMI2, RNASEH2A, RNF125, RNF144A, RNF152, RNF157, ROBO2, ROBO4, ROR1, RRM2, RSAD2, RTKN2, S1PR1, SACK1D, SAMD12, SAMD3, SAMD9, SAMD9L, SAPCD2, SAXO3, SCG5, SCHIP1, SCIN, SCN2A, SCN3A, SCN9A, SCRG1, SCX, SECTM1, SEMA3B, SEMA3C, SEMA3D, SEMA5A, SEMA6B, SEMA7A, SEPTIN3, SERAC1, SERPINA1, SERPINB7, SERPIND1, SERPINF1, SERTAD4, SFRP1, SFRP2, SFTPD, SGCG, SGO1, SGO2, SH2D4A, SH2D5, SH3BGR, SHC3, SHC4, SHCBP1, SHISA9, SHISAL1, SHMT1, SHOX, SHOX2, SHROOM2, SIGLEC15, SIPA1L2, SKA1, SKA3, SLC12A1, SLC12A8, SLC15A3, SLC16A11, SLC16A6, SLC1A3, SLC1A7, SLC22A15, SLC22A23, SLC22A3, SLC24A3, SLC25A13, SLC2A8, SLC35F2, SLC43A3, SLC45A1, SLC47A1, SLC4A11, SLC6A17, SLC7A11, SLC7A5, SLC7A8, SLC8A3, SLITRK6, SMIM43, SMIM45, SMIM48, SMN1, SMOC1, SMTN, SNAP25, SNCG, SNX22, SORL1, SOWAHA, SOX11, SPAG5, SPC25, SPDL1, SPHK1, SPINT2, SPOCK1, SSTR1, ST6GAL1, ST6GAL2, ST8SIA1, ST8SIA4, ST8SIA6, STAMBPL1, STARD8, STARD9, STEAP1, STEAP1B, STIL, STK32A, STK32B, STMN1, STON2, STRA6, STRBP, STRIP2, STX3, STXBP2, SUV39H1, SVEP1, SYBU, SYNE2, SYNPO2, SYT1, SYT15, SYT15B, SYT16, SYTL5, TACC3, TAFA5, TAMALIN, TBC1D3D, TBC1D3G, TBC1D4, TCEAL7, TCF19, TCF7, TCN2, TDRD9, TECTB, TEDC2, TEK, TGFA, THBD, THBS2, THSD4, THSD7B, TINAGL1, TK1, TLE4, TLL1, TLR2, TM4SF18, TMEM100, TMEM130, TMEM150C, TMEM178B, TMSB15A, TMT1B, TNC, TNFAIP6, TNFRSF10C, TNFRSF11B, TNFRSF19, TNFSF13B, TNIK, TNNC1, TNNC2, TNS3, TNXB, TOP2A, TP63, TPD52L1, TRAIP, TRHDE, TRIB3, TRIM69, TRIP13, TRMT9B, TROAP, TRPC4, TSKS, TSLP, TSPAN18, TSPAN33, TSPOAP1, TSSK6, TTK, TUBA1B, TUBA4A, TUBB3, TUBE1, TUFT1, TXNIP, TXNRD1, TYMP, TYMS, UACA, UAP1L1, UBE2C, UBE2L6, UBE2T, UCP2, UHRF1, ULBP1, UNC13A, UNC5B, UNC5C, USP53, VANGL2, VEPH1, VIT, VTN, WDHD1, WDR62, WDR76, WNK3, WNT2, WNT7B, WWC1, XAF1, XIRP1, XRCC2, ZBED2, ZBED3, ZBTB16, ZCWPW2, ZMAT1, ZNF233, ZNF367, ZNF385D, ZNF630, ZNF66, ZNF681, ZNF695, ZNF711, ZNF724, ZNF732, ZNF843, ZWILCH, ZWINT
Column: 13287_2026_5193_MOESM2_ESM.xlsx-P25_MSCs_vs_P10_MSCs-ensembl_gene_id

Genes (1021): A4GALT, ABCA6, ABCA7, ABCA8, ABCA9, ABCF2-H2BK1, ABHD14A-ACY1, ABHD2, ABLIM1, ACER2, ACKR3, ACTG2, ADAM33, ADAMTS15, ADAMTS16, ADAMTS9, ADAMTSL2, ADAMTSL4, ADAT3, ADGRF4, ADGRG6, ADIRF, ADM2, ADORA1, ADRA1D, ADRA2A, AFF3, AHNAK2, AJAP1, AKAP5, AKR1B10, AKR1C1, AKR1C3, ALDH3A1, ALX1, AMIGO2, AMOT, AMPH, ANGPT4, ANGPTL1, ANK3, ANKFN1, ANKRD24, ANKRD33B, ANKRD35, ANKRD37, ANKRD45, ANKS1B, ANLN, ANOS1, ANXA10, ANXA3, ANXA8, AP1S3, APBA1, APBA2, APCDD1, APOBEC3B, APOL1, APOL3, APOL6, AQP1, ARAP2, ARHGAP11A, ARHGAP20, ARHGAP26, ARHGEF2, ARHGEF37, ARMCX5-GPRASP2, ARRDC4, ASF1B, ASPM, ASRGL1, ATAD2, ATAD5, ATP2B3, ATP6V1C2, AUNIP, AURKA, AURKB, B3GALT2, B3GAT2, B3GNT5, B4GALT6, BAALC, BACH2, BANK1, BARD1, BARX1, BCL2, BEND5, BFSP1, BHMT, BIRC3, BIRC5, BLM, BMP3, BMPER, BMPR1B, BORA, BRCA1, BRINP1, BRIP1, BST1, BST2, BUB1, BUB1B, C18orf54, C1QTNF2, C1R, C1S, C1orf115, C3, C3orf70, C3orf80, C4B, C8orf44-SGK3, CA11, CABP1, CACNA2D1, CACNA2D3, CACNB4, CACNG6, CACNG7, CACNG8, CADM3, CALB2, CALCRL, CAMK2N1, CAPN3, CARMIL2, CASP1, CAVIN2, CBX2, CCDC122, CCDC15, CCDC68, CCDC81, CCDC88B, CCL5, CCN2, CCNA2, CCNB1, CCNB2, CCND2, CCNE2, CCNF, CCNJL, CD14, CD226, CD36, CD40, CD55, CD80, CDC20, CDC25A, CDC25C, CDC42EP2, CDC45, CDC6, CDC7, CDCA2, CDCA3, CDCA5, CDCA7, CDCA7L, CDCA8, CDH1, CDH13, CDK1, CDKN3, CDT1, CENPA, CENPE, CENPF, CENPI, CENPK, CENPM, CENPU, CENPW, CEP128, CEP55, CFAP418, CFAP46, CFAP70, CFB, CFD, CFH, CGB8, CH25H, CHAC1, CHAF1A, CHAF1B, CHD7, CHI3L1, CHL1, CHN2, CHRM2, CHST1, CHST6, CHTF18, CIMAP1D, CIP2A, CIT, CITED4, CKAP2L, CKS2, CLEC2B, CLEC3B, CLSPN, CMKLR1, CNIH3, CNNM1, COL10A1, COL11A1, COL14A1, COL25A1, COL4A3, COL4A4, COL4A5, COL4A6, COL5A3, CORO1A, COXFA4L2, CPE, CPN2, CPXM2, CPZ, CRISPLD2, CRYBG1, CSF1R, CSGALNACT1, CSMD2, CST1, CSTA, CTHRC1, CTSC, CTSS, CTSV, CTTNBP2, CXCL8, CYBA, CYGB, CYP1A1, CYP1B1, CYP26B1, CYS1, CYTIP, DAPK2, DAW1, DBF4, DDIAS, DDIT4, DDX11, DDX39A, DDX60, DEMA1, DENND2D, DEPDC1, DEPDC1B, DEPTOR, DHFR, DHRS3, DHRS9, DHX58, DIO2, DISC1, DKK2, DLGAP3, DLGAP5, DLX4, DLX5, DLX6, DMC1, DMD, DMGDH, DNAJC12, DNAJC9, DNMT3B, DOCK10, DOCK11, DOCK2, DPP4, DRC11, DTL, DYSF, E2F1, E2F2, E2F8, ECM1, ECM2, EEPD1, EFS, EGR2, EGR3, ELFN1, ELN, EME1, EMX2, ENOX1, ENPEP, ENPP1, EPB41L3, EPGN, EPHA5, EPHB2, ERBB3, ERCC6, ERCC6L, EREG, ERICH2, ERICH5, ERICH6, ESCO2, ESPL1, ETNK2, ETV4, EXO1, EXPH5, EYA4, EZH2, F2R, F2RL1, F3, FABP5, FAM111B, FAM167A, FAM167B, FAM180A, FAM20A, FAM43A, FAM89A, FANCA, FANCD2, FANCI, FBLN2, FBXO16, FBXO43, FCGRT, FCMR, FEN1, FERMT3, FGF2, FGF5, FGFR2, FGL2, FIRRM, FKBP5, FLG, FMN1, FOXE1, FOXM1, FOXQ1, FOXS1, FRMD4B, FRMD5, FRMPD4, FRY, FZD3, FZD4, FZD5, GABBR2, GABRB3, GAL3ST4, GALNT12, GALNT16, GALNT18, GAS2L3, GATA6, GCKR, GDPD5, GET1-SH3BGR, GFOD1, GINS1, GINS2, GINS3, GINS4, GLIS2, GMNC, GMNN, GNG2, GNG3, GP1BB, GPAM, GPR132, GPR137C, GPR17, GPRC5A, GPRC5B, GPRC5C, GPRC5D, GPRIN1, GREB1L, GRPR, GSG1, GTSE1, GUCY1B1, GULP1, H2AX, HAS2, HAS3, HASPIN, HBEGF, HECW2, HEG1, HELLS, HERC5, HERC6, HES1, HIP1, HJURP, HLA-B, HLA-C, HMGA2, HMMR, HMOX1, HR, HROB, HS3ST3A1, HYI, HYLS1, IBSP, IFI27, IFI6, IFIH1, IFIT1, IFIT2, IFIT3, IFNE, IGF2, IGFBP5, IGFBP6, IGSF10, IL13RA2, IL17RD, IL1B, IL1RAP, IL20RB, IL26, IL32, INHBE, INKA2, INMT, INSIG1, IQGAP3, IRS1, IRX2, IRX3, ISG15, ISG20, ISLR2, ISM1, ITGA10, ITGB3, JADE1, JAG1, JAM2, JCAD, JDP2, JPH2, KALRN, KBTBD11, KCNA7, KCND3, KCNE4, KCNJ15, KCNJ2, KCNS2, KCNT2, KCTD16, KIF11, KIF14, KIF15, KIF18A, KIF18B, KIF20A, KIF20B, KIF23, KIF2C, KIF4A, KIFC1, KISS1, KLF11, KLF4, KLF9, KLHDC7B, KLHL13, KLHL23, KLHL4, KNL1, KRT13, KRT14, KRT16, KRT18, KRT19, KRT31, KRT33B, KRT38, KRT81, KRTAP1-1, KSR1, LACC1, LAMA1, LAMC2, LAPTM5, LCNL1, LCTL, LDAF1, LDB3, LFNG, LGALS9, LHX9, LIG1, LIMS2, LIPC, LMNB1, LMO2, LRRC3, LRRC4, LRRC49, LRRC61, LRRC8B, LRRN1, LRRN4CL, LSP1, LTF, LURAP1L, LY6K, LYPD6, LYRM9, LZTS1, MAD2L1, MAFB, MAGED4B, MAP3K8, MAP3K9, MARCHF3, MARK1, MASP1, MATN2, MBP, MCAM, MCM10, MCM2, MCM3, MCM4, MCM5, MCM8, MCTP1, MDFI, ME3, MECOM, MEDAG, MEGF10, MELK, MELTF, MFSD2A, MGARP, MGAT5B, MKI67, MKNK2, MKX, MLC1, MLPH, MME, MMP1, MND1, MOCOS, MOV10L1, MOXD1, MSC, MSLN, MSR1, MT1E, MT1G, MT1M, MT1X, MT2A, MTFR2, MX1, MX2, MXD3, MXRA5, MYBL2, MYBPH, MYH15, MYH3, MYO18B, MYO1D, MYOCD, MYPN, MYRF, NALF1, NAP1L3, NAV2, NCALD, NCAM1, NCAPG, NCAPG2, NCAPH, NCKAP5, NCOA7, NDC80, NDN, NEIL3, NEK2, NEMP1, NETO1, NETO2, NEURL1B, NFIB, NGEF, NIBAN1, NIPSNAP3B, NKD1, NLRP2, NME5, NOG, NPAS1, NPAS4, NPR1, NPTX1, NPY4R, NRG1, NRG2, NRGN, NRK, NRXN3, NTN4, NTNG1, NUF2, NUSAP1, NXPH4, OAS1, OAS2, OASL, ODAPH, OIP5, OLFML2A, ORC1, ORC6, OSCAR, OSR2, OSTN, OXCT2, OXTR, P2RX6, P2RX7, P2RY11, PAFAH1B3, PAK3, PALM, PAPLN, PAPPA2, PAQR4, PARP12, PARP9, PASK, PAX6, PBK, PBX1, PCBP3, PCDH10, PCDH19, PCDHA4, PCDHB14, PCDHGA5, PCDHGB1, PCK2, PCLAF, PCSK9, PDE10A, PDE1A, PDE1C, PDE4C, PDE5A, PDE7B, PDPN, PDSS1, PECAM1, PEG10, PENK, PGF, PGM5, PHYHIP, PI16, PIEZO2, PIK3C2B, PIMREG, PIR, PKMYT1, PKNOX2, PKP2, PLA2G5, PLAAT4, PLBD1, PLCL1, PLD1, PLK1, PLK4, PLSCR4, PLXNA4, PNMA2, POC1A, PODN, POLA2, POLE2, POLQ, PPARGC1A, PPARGC1B, PPFIA2, PPL, PPP1R14A, PPP1R14C, PPP1R3C, PPP2R2C, PRC1, PRELP, PRIM1, PRKAR2B, PRKG2, PROB1, PROSER2, PRR11, PRR15, PRSS23, PRSS3, PSD3, PSMC3IP, PTGDS, PTGER2, PTGFRN, PTGIR, PTGIS, PTGS1, PTK2B, PTPRD, PTPRH, PTPRN, PTTG1, PTX3, RAB27B, RAB39B, RACGAP1, RAD51, RAD51AP1, RAD54L, RARB, RARRES1, RASA4, RASEF, RASIP1, RASL11B, RBL1, RBPMS2, RCAN2, RDH10, REEP1, RENBP, RFC3, RFX8, RGCC, RGL3, RGS11, RGS17, RGS7BP, RHOJ, RHOU, RHPN2, RIBC2, RIGI, RIPK4, RMI2, RNASEH2A, RNF125, RNF144A, RNF152, RNF157, ROBO2, ROBO4, ROR1, RRM2, RSAD2, RTKN2, S1PR1, SACK1D, SAMD12, SAMD3, SAMD9, SAMD9L, SAPCD2, SAXO3, SCG5, SCHIP1, SCIN, SCN2A, SCN3A, SCN9A, SCRG1, SCX, SECTM1, SEMA3B, SEMA3C, SEMA3D, SEMA5A, SEMA6B, SEMA7A, SEPTIN3, SERAC1, SERPINA1, SERPINB7, SERPIND1, SERPINF1, SERTAD4, SFRP1, SFRP2, SFTPD, SGCG, SGO1, SGO2, SH2D4A, SH2D5, SH3BGR, SHC3, SHC4, SHCBP1, SHISA9, SHISAL1, SHMT1, SHOX, SHOX2, SHROOM2, SIGLEC15, SIPA1L2, SKA1, SKA3, SLC12A1, SLC12A8, SLC15A3, SLC16A11, SLC16A6, SLC1A3, SLC1A7, SLC22A15, SLC22A23, SLC22A3, SLC24A3, SLC25A13, SLC2A8, SLC35F2, SLC43A3, SLC45A1, SLC47A1, SLC4A11, SLC6A17, SLC7A11, SLC7A5, SLC7A8, SLC8A3, SLITRK6, SMIM43, SMIM45, SMN1, SMOC1, SMTN, SNAP25, SNCG, SNX22, SORL1, SOWAHA, SOX11, SPAG5, SPC25, SPDL1, SPHK1, SPINT2, SPOCK1, SSTR1, ST6GAL1, ST6GAL2, ST8SIA1, ST8SIA4, ST8SIA6, STAMBPL1, STARD8, STARD9, STEAP1, STEAP1B, STIL, STK32A, STK32B, STMN1, STON2, STRA6, STRBP, STRIP2, STX3, STXBP2, SUV39H1, SVEP1, SYBU, SYNE2, SYNPO2, SYT1, SYT15, SYT15B, SYT16, SYTL5, TACC3, TAFA5, TAMALIN, TBC1D3D, TBC1D3G, TBC1D4, TCEAL7, TCF19, TCF7, TCN2, TDRD9, TECTB, TEDC2, TEK, TGFA, THBD, THBS2, THSD4, THSD7B, TINAGL1, TK1, TLE4, TLL1, TLR2, TM4SF18, TMEM100, TMEM130, TMEM150C, TMEM178B, TMSB15A, TMT1B, TNC, TNFAIP6, TNFRSF10C, TNFRSF11B, TNFRSF19, TNFSF13B, TNIK, TNNC1, TNNC2, TNS3, TNXB, TOP2A, TP63, TPD52L1, TRAIP, TRHDE, TRIB3, TRIM69, TRIP13, TRMT9B, TROAP, TRPC4, TSKS, TSLP, TSPAN18, TSPAN33, TSPOAP1, TSSK6, TTK, TUBA1B, TUBA4A, TUBB3, TUBE1, TUFT1, TXNIP, TXNRD1, TYMP, TYMS, UACA, UAP1L1, UBE2C, UBE2L6, UBE2T, UCP2, UHRF1, ULBP1, UNC13A, UNC5B, UNC5C, USP53, VANGL2, VEPH1, VIT, VTN, WDHD1, WDR62, WDR76, WNK3, WNT2, WNT7B, WWC1, XAF1, XIRP1, XRCC2, ZBED2, ZBED3, ZBTB16, ZCWPW2, ZMAT1, ZNF233, ZNF367, ZNF385D, ZNF630, ZNF66, ZNF681, ZNF695, ZNF711, ZNF724, ZNF732, ZNF843, ZWILCH, ZWINT
Column: 13287_2026_5193_MOESM2_ESM.xlsx-P25_MSCs_vs_P10_MSCs-Symbol

Paper: PMC13689244 (part 1 of 3)
